Paper: PMC12271601 (part 3 of 3)
Source: Rummagene, which extracts columns of genes from supplementary tables. Genes are given as human symbols even where the study used another organism, and not in the table's order.

Column: mmc4.xlsx-Substrate_comparision-Gene
Genes (251): TCP1, CKAP5, VRK1, EIF3E, CPSF7, PRP4K, GAPVD1, RUVBL2, COPA, LARS1, PYGL, ARHGEF2, VCL, RBBP7, PSME3, RRP1B, PLS1, RPL13, PRMT1, RPS14, HSPA6, PFKM, RUVBL1, CDK4, TPR, EIF5B, PRPF8, TOP1, PRKN, LBR, ADAR, ACTB, FLNA, HPRT1, ATIC, SNRNP200, GPS1, PSMD13, APEX1, DYNC1H1, RAB13, FARSB, MAT2B, SAAL1, HBA1, ACACA, CAND1, YWHAB, SRRT, CTNNBL1, AMPD2, SORD, PC, GEMIN5, RAN, MCM3, PCCA, RPS8, PHF6, CSE1L, DCTN1, WDHD1, YWHAQ, GANAB, FASN, NEDD8, CDK5, CKAP4, HSPA1L, ASNS, PDCD6IP, CEP170, MAT2A, ALDH7A1, ATP1A1, RAB5C, RPL10, ENO1, CS, MATR3, POLD1, SMC3, PGAM5, SLC25A3, NAA25, VPS4B, RACK1, RPS9, PRDX1, MAP4, HNRNPL, SF3A1, H2AX, NCKAP1, RPL17, USP9X, POP1, RPL18A, ATP1A3, PSMD2, AP2B1, TUBA1C, U2SURP, HNRNPU, OAT, MCM5, SMC1A, CCT4, HSPA8, HDAC2, MCCC1, PPP2R1A, BCAP31, SNRPA1, KHK, PES1, RPL32, KHSRP, CCT8, H2AC20, NUP93, CHD1, HNRNPAB, CCT6A, MSH6, HDAC1, NSUN2, DDX56, POGZ, G6PD, KARS1, EML4, RFC3, UBE2T, SFPQ, GLE1, NUMA1, CCT2, LDHA, AIP, SEH1L, AAAS, MCM6, LTA4H, TRMT1L, SAFB, ABCE1, NUP205, RECQL, MSH2, DDX5, CTBP2, EIF4G1, DRG1, SEC22B, PTBP1, TMPO, NONO, MYBBP1A, RAB10, PCBP1, BMS1, RTCB, HSPA1B, PRDX4, NUCLEOLIN, SEC31A, PCNA, YWHAE, PCID2, YWHAH, VAPB, MTREX, RPS18, PRKDC, GAPDH, ACTG2, SMARCA5, DSC1, EXOC4, RBBP6, RAB7A, DDX3X, RPL3, CLTCL1, MKI67, RPL35A, ACTR3, ARF4, CNDP2, GNL3, MYH10, RPL27A, CSTF3, PRPF40A, CHD4, RPN1, ECPAS, ARF5, TBL3, ACLY, MARS1, PSMD1, PRPF6, HSD17B10, FTSJ3, AP1M1, HACD3, SF3B3, TOP2A, EIF3A, THOC2, REPIN1, SAFB2, DDX1, HSPA4, H2AZ2, CCT5, CHERP, MYH14, HSP90AA1, SRP68, RPL29, SF3B2, CLTC, UBA6, UCHL5, HINT1, NARS1, SPCS2, WDR18, MYH9, SFN, RAB1A, SHMT2, RPS4X, SIN3A, PCBP2, AP3D1, NUP133, XRN2, PSMD14, BOP1, DNM1L, NVL, SEC63, TUFM, GTF3C4, TBCD, SLC25A11, PYGB

Column: mmc4.xlsx-Substrate_comparision-Agarwal_and_Altieri_et_al_Sci_Adv_2021
Genes (81): MAP4, PPP2R1A, HSPA1L, CTBP2, RPL29, YWHAH, HSP90AA1, RPL32, PSME3, YWHAQ, CLTC, COPA, KHSRP, FASN, PCBP2, CAND1, FLNA, SF3B2, BOP1, HSPA1B, USP9X, TMPO, SAAL1, YWHAE, RAB10, GAPDH, PRMT1, RPL17, RPS9, RPL27A, FARSB, CDK5, HSPA8, RAB1A, LDHA, CLTCL1, EIF3A, SFPQ, PRDX1, HINT1, SORD, VPS4B, UBA6, HNRNPU, NUP205, RAB7A, ASNS, PSMD2, DYNC1H1, NSUN2, PSMD13, DDX5, BCAP31, SF3A1, HNRNPAB, ATP1A1, HNRNPL, VCL, PDCD6IP, NUMA1, ATIC, SMC3, MCM6, PYGB, SF3B3, MCM3, RPL13, ABCE1, NONO, MAT2A, PRPF8, ENO1, CSTF3, PYGL, NUCLEOLIN, CSE1L, MATR3, NUP133, RPL35A, GTF3C4, SRP68

Column: mmc4.xlsx-Substrate_comparision-Sarraf_and_Harper_et_al_Nature_2013_Table_S2
Genes (78): OAT, HSD17B10, PRKDC, DDX5, NONO, RAB7A, RPL13, LTA4H, PRMT1, PPP2R1A, TBCD, YWHAE, RAN, TOP2A, ACTB, ACLY, NUP93, CCT5, POLD1, CCT8, MYH9, ABCE1, GPS1, SEC22B, SFN, HSPA4, DNM1L, ENO1, NUMA1, PSMD13, ATP1A3, ATP1A1, MCM5, PRPF6, VCL, DYNC1H1, RUVBL2, YWHAQ, FASN, HSP90AA1, PSMD14, MCM6, ACTR3, PRPF8, PYGL, UCHL5, PSMD1, NUP133, RPN1, EIF3A, ASNS, GAPDH, NAA25, CS, SHMT2, HSPA8, RPL10, SMC1A, GANAB, EML4, CLTC, PCNA, SRP68, HNRNPAB, RPL35A, RAB1A, TUFM, NUCLEOLIN, MCM3, CCT2, FLNA, CCT4, PGAM5, EIF3E, LDHA, PTBP1, PDCD6IP, EIF4G1

Column: mmc4.xlsx-Substrate_comparision-Sarraf_and_Harper_et_al_Nature_2013_Table_S3
Genes (204): CKAP5, VCL, TOP1, HSPA6, FASN, CHD4, PHF6, DCTN1, DDX3X, BMS1, G6PD, CCT5, TBCD, LDHA, SF3B2, MAT2B, CCT4, SAAL1, SRRT, RPS14, RPL10, AP2B1, DNM1L, ACTB, CS, USP9X, GTF3C4, EIF3A, SF3A1, RFC3, KHSRP, CCT2, HNRNPU, SMC3, RPL18A, MKI67, HDAC2, POP1, NUCLEOLIN, RAB10, TOP2A, CHD1, RAN, RPS4X, PRDX1, SAFB2, ACTR3, AP3D1, FTSJ3, PCID2, SMC1A, DDX56, SF3B3, GNL3, YWHAE, LTA4H, SLC25A11, CTNNBL1, GPS1, SFN, RAB1A, WDR18, YWHAQ, PRPF40A, EIF5B, PCBP1, RPL13, DYNC1H1, HSD17B10, MCM3, MYH9, CTBP2, DRG1, ACLY, HPRT1, SFPQ, RBBP6, RUVBL1, MAP4, CHERP, TRMT1L, RPL29, NUP93, GAPVD1, RAB5C, MSH2, CCT6A, MYH10, PRKDC, PSMD14, RPS8, DDX5, PSMD13, FLNA, PTBP1, PRP4K, PRPF8, GANAB, POLD1, MYBBP1A, MCM6, HNRNPL, LBR, ATIC, CCT8, PFKM, PRPF6, BOP1, PES1, APEX1, NVL, GAPDH, DDX1, SEC22B, RPL35A, HNRNPAB, ADAR, BCAP31, UBA6, EIF3E, ASNS, NUP133, HDAC1, ARF4, HINT1, CSTF3, RBBP7, RUVBL2, TBL3, ATP1A1, VPS4B, CPSF7, NSUN2, SRP68, MYH14, HSP90AA1, CKAP4, PCNA, FARSB, PYGB, NONO, HSPA4, PSME3, CEP170, AP1M1, RPL27A, CAND1, RPS18, RPS9, MSH6, PYGL, SORD, EIF4G1, SNRNP200, CSE1L, TUFM, TCP1, NEDD8, GEMIN5, HSPA1L, SLC25A3, RPL3, TUBA1C, TPR, SNRPA1, SEC31A, CLTC, SAFB, PSMD2, WDHD1, SHMT2, RPL32, CDK4, RAB7A, ACACA, COPA, U2SURP, MCM5, PRDX4, PSMD1, YWHAH, OAT, HSPA8, PCBP2, ABCE1, PDCD6IP, PPP2R1A, PRMT1, RPN1, THOC2, RPL17, RRP1B, TMPO, MAT2A, HSPA1B, SMARCA5, ENO1, XRN2, UCHL5, YWHAB, NUP205, ALDH7A1, PGAM5, MATR3

Column: mmc4.xlsx-Substrate_comparision-Antico_and_Muqit_et_al_Sci_Adv_2021_Table_S2
Genes (12): ASNS, COPA, CCT6A, PCBP2, NUP93, DDX3X, ABCE1, PCBP1, TCP1, CDK5, CCT2, NONO

Column: mmc4.xlsx-Substrate_comparision-Antico_and_Muqit_et_al_Sci_Adv_2021_Table_S3
Genes (9): CCT6A, CCT2, COPA, PCBP1, DDX3X, PCBP2, ASNS, NONO, ABCE1

Column: mmc4.xlsx-Substrate_comparision-Human_MitoCarta3_0
Genes (23): FASN, OAT, SHMT2, ACLY, DNM1L, SLC25A11, HINT1, APEX1, MCCC1, PCCA, ARF5, PRDX4, SLC25A3, ACACA, PC, KARS1, HSD17B10, ALDH7A1, PGAM5, CS, NSUN2, PRKN, TUFM

Column: mmc4.xlsx-Substrate_comparision-BioGrid_Interactors
Genes (221): CSE1L, ATP1A1, HSPA8, AAAS, CNDP2, DDX1, USP9X, BMS1, HSPA4, PES1, PRP4K, FLNA, SRP68, DDX56, PSMD13, CKAP4, AMPD2, OAT, MKI67, SPCS2, CDK5, ARF4, UBE2T, RAB7A, HSD17B10, RPS8, SEH1L, MSH2, WDHD1, CTNNBL1, G6PD, TCP1, TOP1, YWHAB, H2AZ2, LDHA, CEP170, TRMT1L, VRK1, PCBP2, AIP, TPR, CLTC, SORD, WDR18, PSMD2, PHF6, MCM3, NUP93, TUFM, ALDH7A1, THOC2, RPL10, PRDX4, ACTB, RPL32, CCT5, AP1M1, ARF5, UCHL5, SNRNP200, FASN, ENO1, SF3A1, HSPA6, NAA25, MCM5, CPSF7, NUMA1, PGAM5, SEC63, PCNA, YWHAQ, RPL13, GANAB, PRMT1, COPA, YWHAH, SHMT2, SAFB, HSPA1L, MYH10, HNRNPU, YWHAE, RPS18, AP2B1, GEMIN5, CS, ACTR3, PDCD6IP, RPL27A, SF3B3, U2SURP, MCCC1, RPS4X, LBR, ASNS, TUBA1C, DDX5, DNM1L, RPL18A, RUVBL1, VPS4B, H2AC20, POGZ, PRKDC, PC, GAPDH, PPP2R1A, PFKM, SF3B2, SFN, NUP205, POP1, HSP90AA1, TBCD, BOP1, RPS14, RPL35A, HDAC2, SFPQ, RPL17, NEDD8, RPN1, NSUN2, EML4, NUCLEOLIN, PRPF6, CAND1, VCL, MYH9, DRG1, SEC31A, MCM6, CCT4, HBA1, RAN, SMC1A, KHSRP, EIF3A, RTCB, TMPO, EXOC4, XRN2, CSTF3, PSME3, SMARCA5, RPS9, APEX1, PSMD1, ACACA, NCKAP1, CKAP5, EIF5B, CCT8, NUP133, PRPF40A, HNRNPAB, RAB5C, DYNC1H1, SIN3A, RUVBL2, RFC3, MYH14, CCT2, CHD4, HNRNPL, MSH6, ARHGEF2, RBBP7, HSPA1B, MATR3, NONO, RRP1B, VAPB, GNL3, MYBBP1A, GPS1, MAT2B, CHERP, SEC22B, SLC25A11, ATIC, DDX3X, PTBP1, GTF3C4, GAPVD1, RAB10, PCBP1, HDAC1, PYGL, CCT6A, MAT2A, LTA4H, CDK4, PCID2, PYGB, HINT1, SLC25A3, TOP2A, ABCE1, AP3D1, RPL3, SRRT, RPL29, TBL3, PCCA, PRPF8, HPRT1, DCTN1, CTBP2, FARSB, REPIN1, RECQL, FTSJ3, ACLY, POLD1, EIF3E, EIF4G1, PSMD14, PRDX1
